Source: Rummagene, which extracts columns of genes from supplementary tables. Genes are given as human symbols even where the study used another organism, and not in the table's order.

Genes (14): PIK3CA, NOTCH2, SSC5D, CELSR2, DCHS1, AR, RAI1, SPEN, RBMXL2, GATA3, PTEN, SOX9, TTN, CREBBP
Column: 42003_2021_1959_MOESM5_ESM.xlsx-CaseA-Unnamed_6
Caption: a true precursor for IDC. The panel sequencing analysis at an average depth of ×2**3**  Supplementary Data 3

Genes (160): TCF4, SPTBN2, MYH4, PLEC, IPO4, KDR, USF3, DMKN, KRTAP10-4, PCSK9, CLASRP, TMCC1, HTT, LURAP1L, NOTCH2, NES, MYH13, ALMS1, GZF1, HDAC5, NICOL1, REXO1, SRRM4, VCF1, ACIN1, YEATS2, MAP3K4, GUCY2D, MYH3, TTLL3, PTEN, BCAN, MAP10, TTN, RBMXL2, FLT3, SYNGR1, HTR3D, SH2D4B, RPL14, TTBK1, ZNF830, HOXD13, FAM174B, TXNDC11, ATM, TRAK1, ATXN2, FBLN2, DCP1B, PKN1, SLAIN1, BCL11A, ARHGAP45, SKIDA1, CCDC180, MAGEF1, BRI3BP, FOXF2, ATN1, TMEM132A, EOMES, DCAF8L2, MESP2, SIGLEC15, CYBA, KCNN3, NCOA3, EP400, MYH6, TBP, SACK1F, SCRIB, NRG1, COL11A1, WWC1, CELSR2, MYH8, AR, GRM1, BPIFA3, EPPK1, SRP14, PCDH12, ZNF384, IQSEC3, NCOR2, BCL6B, KCNK15, MAGI1, KAT6B, JPH3, PIK3R2, CRB2, ADAMTS10, CUL3, DENND4B, PIK3CA, MPRIP, ATOH8, TMEM121, DDHD1, SSC5D, NUMBL, ROS1, SUPT20HL1, CTU2, ADAMTS7, DACH1, COL5A3, BRCA2, AXL, MYMX, PPP2R2B, ZNF598, ADAMTS2, PATL2, CROCC, CDH1, NHERF4, ARID1B, MAML3, TMEM270, ASCL1, MCC, MEGF6, BCAR1, POU4F2, KIF1A, CPEB2, PTPRH, SMARCA2, KCNN2, MYO7A, C1orf167, RAI1, SRRM2, MAFA, UNC5A, LRP8, ATXN3, HHIPL1, SLC2A9, WDR87, RYR3, FOXE1, MEF2A, PALLD, GSX2, APC, GAMT, RFX1, ATXN1, TPRG1L, AVIL, LRTM3, PRKCSH, VSIG10, PHETA1, TTC13
Column: 42003_2021_1959_MOESM5_ESM.xlsx-CaseB-Gene_refGene
Caption: a true precursor for IDC. The panel sequencing analysis at an average depth of ×2**3**  Supplementary Data 3

Genes (28): APOB, PDZRN4, AGBL3, STC2, SATB2, MTNR1A, CROCC2, AGT, ZNF598, PTPRO, FREM1, ZFPM1, FXYD5, LRP1, MXRA5, TTC5, UBA6, CERK, PIK3CA, DCAF4L1, AKT3, RBBP6, FAM114A1, ZNF816, FYCO1, BPTF, NDST2, ZAN
Column: 42003_2021_1959_MOESM5_ESM.xlsx-CaseC-Gene_refGene
Caption: a true precursor for IDC. The panel sequencing analysis at an average depth of ×2**3**  Supplementary Data 3

Genes (476): S100A10, EPS8L2, ZNF354A, PRPF39, C1orf21, TPBG, HOXB3, TYMP, CNKSR1, MARCHF11, IFI6, MEGF9, TPH1, LYPD6B, APOL6, RPL5, TNFSF10, BCL3, GOLGA8B, ZBTB7B, LRRC4C, CYP21A2, ENSA, ASRGL1, YBEY, DDX17, ATF4, VAV3, TMEM125, TRA2A, MRPL41, SLC19A2, CYBRD1, TMEM216, GIPC1, C20orf96, NHSL3, LTF, KLHDC7A, BST2, ARFGAP1, MKNK2, CAPRIN2, IP6K2, PERP, GFUS, MIB2, LIMK2, LTBP4, S100A11, SHC2, VIPR1, GLUL, DUSP10, PATJ, CLDN12, ATP7B, COL12A1, MMP17, FAM110C, LLGL2, SPMIP5, ITGB4, RAB25, MTHFS, HID1, LMLN, MAL2, NCAM2, GPC1, XBP1, PFKFB3, TP53INP1, RTN1, EDF1, RAB27B, UAP1, SC5D, PPDPF, NPM1, TMEM86A, CRABP2, CYTH2, S100A13, KRT15, NUBP1, RASSF7, ERBB3, CLK1, SHROOM1, HDDC3, CIB1, KRT19, FASN, PILRB, MS4A7, TBC1D14, PRPF3, ITPRID2, PKM, CDK11B, ACIN1, MLPH, RRS1, GCA, ANKRD30B, COPE, NUP210, TMEM63C, KDM4B, ASPH, SMIM22, SERINC2, CLDN4, CLDN7, RPL3, ACYP1, SHISA2, SUPT5H, TCTN1, NPAS3, KRT18, BMPR1B, BCL6, BTG2, GTF2IRD2, GPRC5A, AHR, NOXA1, TMEM210, TPRN, RPL14, THBS3, ATOSA, ARHGAP8, PLEKHG4B, VEGFA, GATAD1, QTRT1, ARNT2, SLC1A1, SLC25A10, UBXN11, CACNG4, KLHL17, OBSL1, MYO6, SLC40A1, SERGEF, SLC38A1, ST3GAL1, DRC4, GSTO2, WHRN, OASL, C6orf132, NUPR2, LPCAT3, ENPP1, GRHL1, ECHDC2, TCN1, CDH3, RASSF10, LMX1B, CFAP44, SRRM2, NOP53, PSD4, CSNK1A1, SLC4A4, C2orf92, AQP5, SLC44A4, RCOR3, DDR1, EGLN3, LMTK3, RNF207, ARHGEF16, HSPA1B, SPINT1, SNX22, PICK1, ABCC5, ZNF692, SLC25A36, DLX1, C19orf33, SPINT2, CERS2, PSMD4, CCDC191, CPT1B, SDC4, LIPH, AP1G2, CEP170B, MOV10, DPCD, CLK2, PTOV1, IGF1R, FLOT1, ZNF628, CFB, ARHGAP12, POFUT2, CDCP1, LMCD1, DNAH7, KRT8, PTPN3, DNAJC1, ALCAM, AP1M2, PCSK6, MON2, PRAG1, CACNA1D, H2AC6, ING5, ABHD11, MBP, PTPRF, SDC1, CHAD, FUS, LAD1, SYT9, RNF213, SNRNP70, FDFT1, KAZN, CLEC3A, PNISR, UNC93B1, MUC5B, RHPN1, CA12, DERL1, SYTL2, ST14, FAAH, CEACAM6, GALE, ANXA9, HDHD3, CLU, TCIM, ATG16L1, CMYA5, CACFD1, CXCL11, CCNG2, CITED4, NPIPA1, PARP9, ATP1B1, SORL1, EEIG1, ESRRG, TMC5, HOOK2, GREB1L, OMA1, CCDC159, MX1, MBOAT2, KIF5C, PLCB1, SECTM1, KRT7, MS4A14, KLF4, PSD3, CES4A, RGL2, HPX, WDR90, NKX6-1, PTK2B, ACSS1, MESP1, FOS, SYNGR2, HMGN3, LSR, FANK1, CGN, FGD3, ATP1A1, SGSM2, RABL2B, ADCY2, MBD6, PLXNB1, GALNT3, ELF3, INO80E, FZD3, CD24, OFD1, IGSF9, SCMH1, TFAP2A, NFS1, RASEF, LDLR, CRB3, LRIG1, NABP1, ANK3, SCNN1A, SCD, GAD1, STXBP2, GPD1L, CIMAP1B, HEXD, F2RL1, TATDN3, MUC1, PCMTD1, TMEM47, ASAH1, SLC11A1, HMGN2, FGFRL1, CDK5RAP3, S100A14, TBC1D9, NUDT16L1, CIRBP, KCTD3, DEGS2, NFIX, IKBKB, TDRD3, ISG15, CRACR2B, TC2N, PAPLN, SLC35E2B, TACSTD2, PLAAT4, NAT1, IQCN, CAPG, NDUFA9, JUND, EDN2, SPP1, STK32B, ALDH3B2, CTC1, ITGB6, TMED3, LRRC37A3, S100P, PYGL, AGPAT2, TAPBP, POLB, CCDC40, STRADA, FBXO41, CAPS, PRSS8, DOK1, IMPDH2, TOM1L2, EVL, WNT5A, CREB3L1, SYNE4, NPEPL1, EML2, MACROD1, EXD3, PDZRN3, PCP2, AKAP9, TCEA3, NTN4, PLEKHN1, PABPC1L, BLNK, GRAMD2A, LRRC26, ACAD9, STAT1, PTK6, ODF2, CCL28, IL17RD, ANO9, FOXA1, SMIM29, SLC29A2, PAN2, NUMA1, THNSL2, TFRC, NEBL, COBL, EXTL1, CLDN3, KMT5C, STK36, SREBF1, PARP10, B4GALNT3, PRR15, RUSC1, ESPN, POTEC, CLN5, ANKRD30A, GADD45G, CCL3, TMEM184A, TRIB1, EPS8L1, NUPR1, SURF2, WNT11, ATP9A, H1-0, LDHA, PAFAH1B3, HERC6, AGR3, SH3GLB2, CREB3L4, GALNT10, MYRFL, FTH1, HSPA2, CAPN8, PNPLA2, TTC3, PTPRT, RAB3IP, FAAH2, VIPR2, OSMR, IER2, DPP7, CLEC2D, CHMP2A, MUC16, IRF7, GGA1, RPL22L1, MYO5B, UGCG, RBBP8NL, ZBTB5, GRB7, MZF1, PSME2, GATA3, EBF4, NSUN5, CAMSAP3, MYH14, IFIT1, UBE2L6, TRIM9, NFKBIZ, SLC25A29, FRMD6, SSH3, MYO5C, ETV7
Column: 42003_2021_1959_MOESM8_ESM.xlsx-Network_property-Supplementary_Table_S9_Weighted_gene_co-expression_network_analysis_WGCNA_of_CaseC
Caption: relapse after surgery. The DCIS lesion in this patient harbored two PIK3CA mutations (exon 10:c.G1**6**)  Supplementary Data 6

Genes (807): ARL5A, TOGARAM1, MAPT, SHROOM1, C2CD4A, CSRP3, HEPACAM2, IFNA4, PDE1C, GRM7, URI1, NBPF1, ABCC4, PAPOLA, TTC27, SOHLH1, GLIS3, LCN2, ACACA, PIK3R6, TMEM132E, IFNGR1, PLEKHH1, MSC, ANKRD17, STIMATE-MUSTN1, MYO7B, TOP2B, SEPTIN4, TTC22, CCDC14, SEC22A, SLC2A12, ECE1, EGFLAM, BEST3, ADCY5, LCE3D, TPM1, PROKR1, PPP4R1, MGAM, ARGFX, USP32, DHX15, SCPEP1, SETD1B, RGS12, RHD, BMF, IGSF10, FHOD3, MUC16, PACS2, TAFA5, ZFHX3, MRPL19, CACNA1G, SLIT2, ESPNL, SNTG2, SKIC2, CRB1, SPTA1, CLCA2, ITIH6, ZNF347, CAPN6, DIP2C, VCAN, DNAJC4, WASHC5, COPZ1, BAIAP3, SLC22A11, OR6K3, SFPQ, PGBD1, OR6P1, GNAS, SEMA4G, FOXP2, CAGE1, LSAMP, HAPLN4, MUC19, DCHS1, RALGAPA1, BPIFC, LLGL2, FIZ1, ZNF850, NF1, HCN4, DOCK10, KRT36, TRMU, SZT2, C16orf96, CCDC146, CRMP1, PRMT6, RBFOX1, DGAT2L6, CFAP221, SLC12A8, RBM10, CAMK2N2, NXF1, MCM9, ZFPM2, NLRP8, PRKCA, DPYSL4, RBBP8NL, HGD, ISL2, CTNNB1, BCOR, ME1, CHRM4, HLA-DQA2, BRD2, CPNE1, BLTP1, CPE, OR4K13, SLC17A9, KRTAP9-3, TGFB3, KLF8, CISD3, HDGFL1, DRAXIN, CENPX, SLC9A8, SERGEF, PARP6, NCF2, SCARB2, LRRIQ1, MPP2, NHS, PTPRE, SEC31B, MCRIP1, ZNF30, DOT1L, DIO3, AR, SNRNP70, CRYGS, CACNG5, CLASP1, WFIKKN1, ATM, VKORC1L1, SLC23A2, IL1RAPL1, GNAZ, SPATA31E1, ITSN1, RIN1, SRPX2, AJUBA, ILKAP, PTPRM, NEXMIF, BCO1, NFYC, HIRIP3, TRIM25, TULP2, ENTPD1, LCP2, PAX3, KCNH6, MIA2, RPL32, SLC5A12, SYNDIG1, KMT2A, TNRC6A, DPYSL5, AKT1, GPC6, TMEM71, SETMAR, BLTP2, SLC9A9, LYSMD1, SMAD1, ETAA1, NBAS, DLG5, CNDP2, MUC22, CHD2, SELENOI, NCDN, ZEB2, FREM1, CDC23, LRP12, CUX2, JPH1, GPC5, PWP2, SPOCK2, MCRIP2, OR1S1, PIH1D1, HDLBP, RAB11FIP4, RB1, PPP2R1A, ECD, CACNA1S, ERGIC2, PTCHD1, LRTM3, CAPRIN2, VPS25, NDUFS8, ADAM11, PKP3, CPSF4, RBMXL3, C6orf120, CACNA1D, CHL1, EFCAB3, PARP8, FTO, UTRN, HLCS, OR2T4, SLC44A5, SUGP1, GRHPR, GALT, RAD54L, SETSIP, KDM5C, MORN4, CETN1, VWDE, GABRQ, GRHL2, SUSD6, SRSF7, KANSL3, SMAP1, GNPTAB, TLL1, SEL1L2, WDR17, KDM6A, NRAP, VWA3A, MUC20, CXCR1, ATP7A, SYNGR3, LILRA1, PKD1, CDKN2D, FSTL5, KCNMB4, MSX1, ICE1, LARS1, PRR14, MRPL49, WDR70, USP17L7, GRB14, ZNRF1, RAPGEF3, STAT5B, PEPD, HHLA1, HIVEP1, SENP1, TFEC, SF3B1, MED12, ARHGAP22, CASP14, SCN4A, MAP3K1, SOX9, ZNF135, DYNLL1, PRSS35, CECR2, ARID1B, ZC3H11A, SAMSN1, KDM3A, BCKDK, PIN1, ACTN2, DNAH7, PCSK5, CDH4, PAXBP1, RBM7, A2ML1, SND1, PSMF1, FNDC8, ASPA, CDK12, TYK2, UTP20, DNMT3A, TSC1, TMEM179, DDX19B, COL27A1, UBAP2, CABYR, EFCAB14, ATAD5, CFAP47, TRRAP, ACIN1, TIGD6, PCDHGA4, JADE3, CAMTA1, FAF2, KIAA0319, KRTAP1-1, SKOR1, CNTN6, DOCK8, RNH1, BORCS8, CHD4, USP30, SLC6A4, NUTM1, TROAP, DNAAF8, SRP19, CNOT1, CEACAM5, ZNF446, SULT1A2, WNK4, UNKL, TBC1D12, SCN4B, KMT2B, FGFR2, PCDHA7, CNR1, ANTXR1, PPP1R21, DECR2, DDX43, NFKB1, MYH13, XIRP2, EPPK1, DPF3, POM121, CUL7, ZAN, KXD1, EPHB4, ASIP, CHM, FAM43A, KCNT1, GRID1, ERBB2, SLITRK4, NCOA2, ICAM4, EP300, GRIP1, RBM27, CNTNAP2, SLC12A5, DST, PURG, GEM, LAMC2, COG1, ZFHX4, BAALC, PGAP2, ZFPM1, ASIC3, JUP, COL6A1, ALPL, USP17L2, DGKZ, AKAP13, DRD5, AP2B1, FOXG1, CCNYL1, ARHGEF6, SSC5D, SPAG16, IRF1, NUCLEOLIN, TUBD1, ATP11C, CTBP1, MYO9B, PCDHA4, AQR, MOCS2, CTBP2, REPS2, SAFB2, ETFDH, DZIP3, SCN2A, MED28, NOL4, SOBP, CHD7, NOTCH2, ARHGAP29, CIMIP4, ALDH1B1, COL3A1, ZNF229, PHF19, INO80, ASF1A, SHROOM4, TSPAN5, LONRF3, ZNF251, SFMBT2, SDK1, GJB4, MUC21, ADAMTS18, PODXL, PIK3CA, TMEM232, KLHL11, CCSER2, CCNE2, ZNF341, TTC8, SMYD3, RYR3, MPC2, HERC6, MAGI2, RABGAP1L, CPS1, ZNF169, AHI1, NMBR, PRPH, ABHD17A, COQ6, GARIN3, CPNE6, DGKK, EML3, EEF2, ARR3, TCP11L2, ZNF335, NFIX, PARD3B, GRIN2B, NRG3, IFITM10, PPFIBP1, MAFB, SLC30A7, FOXA1, YWHAZ, FLG, ABCD1, ST3GAL2, GALNT9, TSLIG3A, LTBR, CLMN, OR6Y1, CCDC163, N4BP2, KRTAP4-7, DAOA, ZSCAN5B, SYT5, FMN2, FABP3, GRIK2, PCM1, CACNA1H, HRNR, ZCCHC12, RNF213, ARSJ, PLAT, SON, CEACAM20, ISLR, INSM2, LSMEM2, SYNM, CAPN3, C14orf132, RUBCN, TOB2, CFAP70, DMD, KIAA0408, PTPN23, OR7A5, C8A, MARS2, PCDHA5, VAMP3, LIF, SLC4A2, NOMO1, MYCBP2, CELSR2, SLC12A3, HMGCS2, SP3, ELMO2, RPRD2, KAT2B, CNTN4, CTSL, TPGS2, TBCD, RREB1, EPOP, PGBD2, MEIOSIN, ESRP1, AZIN2, PLA2G2F, AMPD3, PLXNA4, PACSIN2, IRF2BPL, GRHL3, CLCN5, ZPR1, TYRO3, GLRB, FAM3A, DCTD, AMIGO3, DDX11, KCNQ5, NUBP1, CHST12, ZNF560, PLEC, RASD2, RBMS3, WSCD1, DIP2A, SLC4A10, FBXW5, CPN2, LRP1B, ART4, TACR1, DNAH17, AUTS2, LIN9, TRIM13, STAB1, RECQL4, B4GALT6, VPS53, ZNF677, USH1C, PDE6D, YAE1, COL11A2, JAG1, COL4A5, PGAP1, FOXP3, POLR2G, NPAP1, CD99L2, SEC23IP, PRRG1, ACSBG2, RFC4, VSTM2L, MYO18B, AMPD1, RUNX1, CYP4F12, CYRIA, TESK1, PLB1, LTA4H, ATP13A4, GJD2, IL24, VIPR2, SPTB, SLC26A4, FYRD1, CUL4B, FAM209B, ZBTB33, DUT, PPL, L3MBTL4, EHMT1, NAF1, PER3, EIF3L, GPC4, MERTK, MLXIPL, SLC22A9, UMODL1, ST3GAL6, ASAP2, LAMB1, ARAP1, AKR7A2, TNXB, TNIK, DYNC2H1, KRT25, PCDHA11, EWSR1, EIF4A1, ABCB4, RGS7, CCDC120, ACAP3, KIF16B, PDE7B, KIAA0930, CACNA1C, COL22A1, PAX2, IGF2R, DEMA1, TMTC1, MMP13, ZMYM3, TUBGCP5, COL5A3, ACSF2, MORC4, KMT2C, CPAMD8, MLNR, MYBBP1A, PCARE, MGAT4C, MACC1, HIPK2, SYT15, LRBA, SQSTM1, EEPD1, LTK, APCDD1, TBL3, EGF, PTDSS2, IGBP1, LANCL2, PHF8, CKM, NISCH, OR52E1, TUBB8, STAT4, SLC2A2, TANC2, YY1AP1, SERP2, CYYR1, UBR1, NXT1, MCM2, PPP1R14B, EFS, FAM9A, TP53, MEAK7, VPS13A, PTPRF, ZNF362, URB1, IFT122, MYPN, H1-7, DIXDC1, FANK1, CRKL, CEACAM7, PLXNA3, ST6GAL1, FAT2, ABCA2, KLK12, TJP1, SLC38A9, ZNF607, DLGAP5, SLC6A8, GPR158, ANO8, TAF4, MIPOL1, GPHB5, PRAMEF11, PAXX, VIT, ABL1, GATD3, CASK, GATA3, ELMO1, DLC1, ZNF107, CNTNAP3, PTPRG, RGS17, FIS1, FBN1, PLEKHM2, DDX56, ACER2, F8, KRT82, ECEL1, VCL, SLC19A3, MYB, PAN2, TANK, WNK2, FASN, OLFML2A, TTC16, IRX2, UGT1A1, ADGRG4, SPEN, LRRC4B, MROH5, TCP11L1, TGM1, ASPDH, METTL2B, NCAN, ARHGEF16, ACAP2, ZZZ3, MEP1A, ZNF469, CAPN10, LDB2, BAP1, FCGBP, PCK1, TNR, CBLB, PRKAR1B, SEC16B, KCNIP4, FOXM1, NOTCH1, UPF1, DPP9, GRTP1, KCNQ2, VPS13B, RELA, CEP83, RLF, TTN, MCM3, SDK2, STARD10, CRB2, TP53I3, SORCS2, PDCD6, USP3, HECW2, CACUL1, OR13C2
Column: 42003_2021_1959_MOESM9_ESM.xlsx-merge_mutation_filt_pair_contro-Gene_refGene
Caption: stop gain mutations, and frameshift mutations. Full mutation list is provided in Supplementary Data **7**  Supplementary Data 7

Paper: PMC8016951
